Paper: PMC13236824
Gene lists read by software from the paper's tables and supplementary files (Rummagene). Names were converted to human gene symbols, whatever the organism studied; row order is not kept.

Column: 125_2026_6710_MOESM2_ESM.xlsx-ESM3-Unnamed_1
Genes (351): A1CF ABCA1 ACBD4 ADARB1 ADGRL2 ADH1B AFF3 AKAP6 ANAPC4 ANKH ANKRD28 AOAH AOC1 AP3S2 ARID2 ARID5B ARPP21 ARVCF ASAH1 ASTN2 ASXL1 ATP2A1 ATP6V1G3 AUTS2 AZIN1 BACE2 BBIP1 BCL11B BDNF BEND3 BEND7 BIN3 BMAL1 BNC2 BRAF C12orf42 C1GALT1 CACNA2D3 CALCR CAMK2G CCDC77 CCK CCND2 CDC42BPA CDH7 CDKAL1 CDKN1B CEBPB CEP120 CEP68 CHD1L CHD4 CLEC14A CMIP CNBD1 COL27A1 COMMD9 CPNE4 CRHR2 CRY2 CRYBA1 CSF1 CTTNBP2 CWH43 CYB5R3 CYTH1 CYTL1 DAB1 DCAF5 DCC DIAPH3 DMRT2 DNAH7 DNM3 DPP8 DTD1 DYNC2H1 EBF1 EBF2 EFR3A ELF1 EMILIN2 EMSY EP300 EPB41L4B EPC2 ESR1 ETAA1 ETS1 ETS2 EVA1B EVI5 EYA2 FAF1 FAIM2 FAM13A FAM227B FCGRT FEN1 FIBCD1 FNDC3B FOXK1 FOXN3 FRMPD2 FRS2 FSD2 FTO GAD1 GBA2 GINS2 GLIS3 GLP2R GMDS GNAS GNPDA2 GP2 GPC6 GPSM1 GRAMD2A GRID1 GTF2I GUCY1B1 H1-7 H4C5 HAUS6 HDAC9 HHIP HIVEP2 HMBS HMG20A HMGB1 HNF1A HSD17B12 HSPA4 HTT IGF1R IGF2BP3 IPO9 IRS1 IRS2 ITGA3 JARID2 JAZF1 JMJD1C KANSL1 KBTBD8 KCNB2 KCNH7 KCNJ12 KL KLB KLF13 KLF14 L3MBTL3 LAMA1 LAMC1 LARP1B LCORL LEPR LHFPL3 LIG4 LIN7A LINGO2 LMTK2 LMX1B LPL LTK LYPLAL1 MACF1 MAFF MAML3 MAP2K5 MAST2 MAST4 MBNL1 MDGA2 MED27 MFAP3 MGAT1 MNAT1 MOB1B MON1B MRAS MRPS30 MTNR1B MTOR MYO19 MYO3A NCAM1 NCLN NDST3 NEGR1 NELL1 NEUROD2 NF1 NFATC1 NFIB NLGN1 NMI NNT NOL4 NOTCH2 NRXN3 NTAN1 NTNG1 NUS1 NYNRIN OLFM4 OPRM1 OPTC OR5B17 OR5D18 PABPC4L PARP8 PCBD1 PCDH15 PCNT PDE10A PDE3A PDGFC PDZRN4 PEPD PGM1 PHF13 PIK3R1 PIM3 PLEKHA1 PLEKHM2 PLEKHM3 PML PNPLA3 PPARG PPM1E PPP3CA PPP4R3A PRC1 PRDM5 PRIM1 PRKAR2B PRKD1 PROX1 PRPF40A PTEN PTF1A PTPRD PURG PXK QSER1 RAB3C RAI1 RALYL RBM19 RBM6 RBMS1 REV3L RFT1 RGS17 RMC1 RNF6 ROBO2 RPS6KB1 RPTOR S100PBP SCD5 SEC16B SEC23IP SEMA3D SENP6 SETD5 SGSM1 SHQ1 SIDT1 SKI SLC12A8 SLC22A3 SLC2A2 SLC30A8 SLC39A11 SLC7A7 SLC9B1 SLCO4A1 SLIT2 SMARCA5 SOCS2 SOS2 SP9 SPC25 SPHKAP SPMAP2L SPRY2 SPRYD3 STAG1 STK24 STK35 SUMO2 SYT14 TAL1 TCF12 TCF3 TCF4 TCF7L2 TENM4 TET2 TFAP2B TFDP1 TFRC THADA TMEM106B TMEM154 TMEM18 TNFAIP8 TNRC6B TOM1 TRANK1 TRHR TRIB1 TRIM59 TRPS1 TSEN15 TTN UBAP2 UNC5C URM1 USP3 USP44 USP46 VEGFA VGLL3 VPS53 WDR7 WFS1 WNT7B WNT8A WSCD2 YBX3 YTHDF2 ZBED3 ZBTB20 ZBTB38 ZBTB46 ZC3H13 ZC3H4 ZFAND6 ZFPM1 ZHX2 ZHX3 ZMIZ1 ZNF236 ZNF239 ZNF281 ZNF76
